Paper: PMC11649547
Gene lists read by software from the paper's tables and supplementary files (Rummagene). Names were converted to human gene symbols, whatever the organism studied; row order is not kept.

Column: fimmu-15-1450853.nxml-Table_2-Name; fimmu-15-1450853.nxml-Table_2-Identifier
Genes (56): IGLL5, CSF1R, NCF2, IL1B, CYP27A1, LILRA1, CD163, RBPMS2, RPS6KA1, PILRA, PECAM1, ITGAM, SKAP2, ADA2, SPN, RPS28, TALDO1, PDIA4, ARPC5, FCGR3A, ICOS, HCK, ASGR2, KIAA0930, GZMB, PRF1, S1PR1, BLVRB, CRYBG1, CD14, UBXN11, MSLN, FGR, SELPLG, JCHAIN, ANXA6, STAB1, CCL3, GLIPR2, VCAN, TYMP, FGL2, PYCARD, DOK3, CTDSP1, SPON2, SULF2, SH2D1B, GNS, LILRB1, LILRB2, CAT, AP2A1, CYBB, JAML, HK3
